Paper: PMC4112379
Source: Rummagene, which extracts columns of genes from supplementary tables. Genes are given as human symbols even where the study used another organism, and not in the table's order.

Column: NIHMS59304-supplement-Supplementary_Table_4.xlsx-coding_variants-gene
Caption: causal set of SNPs (for definition see Supplementary text). 36 In only 10 instances (**Supplementary Table 4**)
Genes (10): ATXN7 WBP2NL DRC3 ITIH3 EP300 PRRG2 SLC39A8 ADAMTSL3 BRINP2 MYO15A

Column: NIHMS59304-supplement-Supplementary_Table_4.xlsx-brain_eQTL-eQTL_gene
Caption: causal set of SNPs (for definition see Supplementary text). 36 In only 10 instances (**Supplementary Table 4**)
Genes (30): NIP7 MED19 TINAGL1 LIG1 MLH1 NUCB1 TIMM10 AK2 HLA-A NDUFA2 OGFOD2 WDR55 SLC27A3 AS3MT B3GAT1 TMX2 PPM1M SRA1 POGZ GNL3 CENPM SELENOW NAGA CYSTM1 CUL3 LRRFIP2 G3BP1 SLC35G2 PRMT7 BORCS7

Column: NIHMS59304-supplement-Supplementary_Table_4.xlsx-blood_eQTL-eQTL_gene
Caption: causal set of SNPs (for definition see Supplementary text). 36 In only 10 instances (**Supplementary Table 4**)
Genes (117): CTSH SETD6 NEK4 ELOVL7 CTSK SHMT1 CTSS SREBF1 SRA1 SYNGR1 STAB1 VSIG2 SMIM15 DUS2 SFR1 GPN3 MINDY1 RERE TIMM10 IMMP2L GPM6A HARS1 SH3PXD2A ITIH4 TMX2 CD46 NUDT1 FAM216A SERPING1 SELENOH IRF3 MAN2A2 ANP32E TOM1L2 NFATC3 MTRFR DESI1 NT5C2 LPAR2 CNOT1 WDR82 PSMA4 H3C11 ESRP2 BAG5 ITGAL GMIP EIF5 GATAD2A MARS2 SDCCAG8 BOLL VPS29 DNAJC19 BORCS7 ENSA ZMAT2 IK CYP2D6 SLC7A6 IREB2 KLC1 TMTC1 LRRFIP2 GLYCTK RILPL2 PCCB EPHX2 MTCH2 AKT3 ARL5B ZNF592 ZSWIM6 ACTR5 MED8 TCF20 CLCN3 COA8 NAGA ATP5MK MCHR1 WBP1L KCNJ13 CCDC32 ZDHHC5 ANKRD44 DRG2 TEF SMDT1 AS3MT SPCS1 PLCL1 STAT2 STAT6 PHF5A SNX19 FES GID4 SUFU SF3B1 HSPA9 ATXN7 PLCB2 CEP170 PSMB10 PPM1M SREBF2 SBNO1 SMPD3 DPEP3 GNL3 H4C13 SFXN2 ARL6IP4 CUL3 MEI1 OGFOD2
